Gene lists read by software from the paper's tables and supplementary files (Rummagene). Names were converted to human gene symbols, whatever the organism studied; row order is not kept.

Genes (296): BCL2, IPMK, ACVR1B, SAT1, AURKA, TFAP2C, NOX5, BRD4, HIC1, SPATA2, SLC3A2, DUOX2, ZFP36, TP63, DUOX1, RGS4, ATRX, SRXN1, ATG3, HSPA4, MUC1, RELA, KRAS, AXL, FADD, SETD1B, VLDLR, IL6, HSD17B11, BCL2L11, HERPUD1, PTGS2, SIRT3, GCH1, STUB1, ALOXE3, SLC2A3, DDIT3, CEBPG, SOCS1, DNMT1, STAT3, USP22, CAPG, DNAJB6, CDKN1A, ALOX5, HIF1A, ANO6, TLR4, SLC2A8, ATF3, SLC7A11, WIPI1, ULK1, RNF31, MAFG, HAT1, SLC39A7, BRAF, MAPK14, BMAL1, ITPK1, TXNIP, YY1AP1, MT1G, ARRDC3, ATG13, MLKL, LPCAT3, ZEB1, CBS, PHKG2, ACSF2, ALOX15B, TARDBP, ALOX15, GABARAPL1, WIPI2, CAV1, PLIN2, TRAF2, CDO1, ATP6V1G2, FBXW7, HBA1, TNF, ZBP1, FAS, PLIN4, SLC7A5, OXSR1, EMC2, RIGI, ID1, KEAP1, UBC, NQO1, TNFSF10, CHAC1, ANGPTL7, BACH1, GPT2, MAP3K5, APP, SCP2, TFRC, ATG4D, RIPK3, IFNG, ASNS, ATM, GCLC, ACSL4, HMOX1, NCF2, DRD4, MYC, IREB2, CDKN2A, BECN1, ISCU, CASP8, PLK1, GATA3, PCK2, MAPK9, ABCC1, PML, NGB, CYLD, NFE2L2, CARS1, TLR3, LEF1, STMN1, EIF2S1, MYCN, MTOR, ELAVL1, MAPK8, ZNF419, RIPK1, TNFRSF1B, MPG, RB1, KLF9, EGFR, BAP1, TERT, JDP2, FANCD2, EPAS1, CXCL2, MAP1LC3A, CISD1, RRM2, PROM2, STEAP3, GABARAPL2, CA9, TRIB3, NOS2, GPX4, SIRT2, FTMT, TXNRD1, CFLAR, ULK2, FADS2, AKR1C1, HNF4A, ACO1, AKR1C2, LAMP2, TSC1, HDAC9, SCD, HAVCR1, SLC2A1, GABPB1, DPP4, G6PD, GOT1, YWHAE, AKR1C3, TUBE1, SRC, SLC40A1, FH, HMGB1, CISD2, SLC2A14, CD40, LURAP1L, EGLN2, SELENOS, BID, ALB, DIABLO, TNFAIP3, OTULIN, ALOX12B, SIRT1, GDF15, SP1, LPIN1, FTH1, JUN, KLHL24, HRAS, CHMP6, ACSL3, HELLS, SLC2A12, IDH1, TSC22D3, PRDX6, SESN2, XBP1, ALK, GPX2, NFS1, IL33, PRKAA1, HSF1, PIK3CA, BACH2, MAPK1, MTDH, TGFBR1, FASLG, BNIP3, PGD, RPL8, MT3, OTUB1, ZFP69B, PSAT1, TFR2, VEGFA, DDIT4, NCOA4, MAPK3, CS, ATF4, DRD5, TP53, PRDX1, PANX1, TRIM11, MAP3K7, AIFM2, SQSTM1, CYBB, ATG7, HILPDA, MYB, DUSP1, HAMP, NRAS, PEBP1, ENPP2, SLC1A5, SNX4, FLT3, ATG16L1, SLC1A4, VDAC2, NNMT, ATG5, NOX3, MIOX, ATP5MC3, HSP90AA1, CD44, TNFRSF21, CHMP5, HSPA5, ALOX12, NOX4, FTL, EIF2AK4, TNFRSF1A, AGPAT3, GLS2, TF, PRKAA2, SLC38A1, SLC2A6, NOX1, LONP1, NF2, HSPB1, TMBIM4, IDH2
Column: Table1.docx-0-Genes
Caption: Click here for additional data file

Genes (88): TCF7, NIBAN1, RALB, GALNT14, ICOS, EPHX2, CD3G, LSR, CD52, LIG1, CXCL1, LTBP3, RLIG1, TLR4, ORM1, FCMR, APOBEC3B, H3C8, MME, HSPB1, NFIL3, IL1R2, LIN7A, TPST1, INHBB, ACSL1, MAK, MEGF9, H2BC17, CD3D, KCNJ15, CLEC4E, MRPS33, NME3, WDR18, ZNF230, PYGL, RNASEL, REPS2, ADM, MANSC1, TNFAIP6, UPF1, QPCT, MMP25, RPL36, COQ4, BCL6, BMX, FCGR3B, MS4A1, DUSP1, ECHDC3, AQP9, TNFRSF10C, BASP1, KRT23, BIRC3, ABHD5, FOS, TREML2, AOC3, TCL1A, KCNJ2, G0S2, CBS, MMP9, FPR2, PGLYRP1, KRI1, MGAM, IGF2R, LCK, OSM, DYSF, NSUN7, ARG1, LRIG1, CD79B, RPL34, LONP1, NAMPT, FBXL15, CYP4F3, PRMT1, H3-4, ANXA3, SP1
Column: fgene-13-870222.nxml--Genes
Caption: (Figure 5C). Between the cluster A and B, 91 DEGs were identified (Figure 6A; **Table 1**)  Differential genes between cluster A and cluster BUp-regulated in cluster BLCKRPL36LONP1FAIM3KRI1TCF7CD3DCD79BCD52CD3GLIG1PRMT1COQ4ICOSLTBP3NME3BIRC3RPL34HSPB1FBXL15IGHMLSRMS4A1IGHDMRPS33C12orf29EPHX2WDR18LRIG1TCL1AXISTUp-regulated in cluster ANFIL3FAM129AREPS2TNFRSF10CQPCTMGAMDUSP1TLR4IL1R2KCNJ15MEGF9RALBPYGLABHD5ACSL1AQP9CLEC4EFCGR3BIGF2RNAMPTCYP4F3BCL6MANSC1ADMCBSKCNJ2BASP1FPR2MMP9MMP25BMXMMEDYSFARG1ANXA3CXCL1RNASELNSUN7LIN7AKRT23FOSG0S2ECHDC3HIST1H3GSP1UPF1GALNT14AOC3TREML2TNFAIP6TPST1OSMZNF230MAKINHBBPGLYRP1HIST3H3HIST1H2BOAPOBEC3BORM1

Paper: PMC9531137
